Gene lists read by software from the paper's tables and supplementary files (Rummagene). Names were converted to human gene symbols, whatever the organism studied; row order is not kept.

Genes (6): C3 C4A C5 C6 C7 C2
Column: 12875_2024_2598_MOESM1_ESM.pdf-0-C1

Paper: PMC11438139
